Paper: PMC8044519
Gene lists read by software from the paper's tables and supplementary files (Rummagene). Names were converted to human gene symbols, whatever the organism studied; row order is not kept.

Column: fphar-12-625991.nxml--Gene
Caption: activating both WNT/β-catenin signaling and proliferation, resulting in locally activated z-scores (shown in orange) (**Table 3**)  Gene expression in networks comprised of ivermectin interactions and WNT/β-catenin signaling pathways in mouse gastric cancer (as presented in Figure 4A)ABCB1ABCC3ABCC9ABCG2ANXA2CAV1CD44CRABP2CTNNB1EGFETS1FBXL13FOXA2FZD1GATA6IL1AMAPRE1MECP2MSNNR1I2P2RX7PSMB8RASSF1RBP7RDXRUNX2RXRASFRP1TGFB2TP63TTRUBA7WNT5AZEB1
Genes (34): ABCB1, ABCC3, ABCC9, ABCG2, ANXA2, CAV1, CD44, CRABP2, CTNNB1, EGF, ETS1, FBXL13, FOXA2, FZD1, GATA6, IL1A, MAPRE1, MECP2, MSN, NR1I2, P2RX7, PSMB8, RASSF1, RBP7, RDX, RUNX2, RXRA, SFRP1, TGFB2, TP63, TTR, UBA7, WNT5A, ZEB1
